Paper: PMC2494677
Source: Rummagene, which extracts columns of genes from supplementary tables. Genes are given as human symbols even where the study used another organism, and not in the table's order.

Column: 2226.nxml--Gene; db07-1583_supps.doc-5-Gene; db07-1583_supps.doc-6-Unnamed_0
Caption: and Asians (1.44), other genes had modest effect in Europeans (1.11–1.23) and Asians (1.12–1.27) (**Table 4**)  Meta-analysis of seven genes for type 2 diabetes association in European and Asian populationsControl risk AFMaximum nCase/control subjectsIGF2BP2CDKAL1SLC30A8CDKN2A/BHHEXTCF7L2FTO
Genes (6): CDKAL1, IGF2BP2, SLC30A8, TCF7L2, FTO, HHEX

Column: db07-1583_supps.doc-7-Unnamed_0
Caption: Online-Only Appendix
Genes (5): IGF2BP2, HHEX, FTO, CDKAL1, TCF7L2
